Source: Rummagene, which extracts columns of genes from supplementary tables. Genes are given as human symbols even where the study used another organism, and not in the table's order.

Genes (573): A1CF ABCA12 ABCA8 ABCB1 ABCB11 ACAT2 ACKR3 ACSM1 ACSM3 ACSM4 ACSM6 ACTBL2 ADAM12 ADAMTS12 ADAMTS16 ADAMTS18 ADH1B ADH4 ADRA2A ADRA2B AFF3 AGBL1 AGR2 AGR3 AGXT2 AHRR AK4 AK7 AKAP12 ALDH1L1 ALPP AMH AMY1A ANGPT4 ANKFN1 AOX1 APOA5 APOBEC1 APOBEC4 ARHGAP28 ASPM ATOH8 ATP2B2 ATP6V1B1 ATP9A AZGP1 B3GALT5 B3GNT7 BAGE3 BCAS1 BIRC5 BPIFB1 BTNL9 BUB1 BUB1B C3 C4orf17 C5orf47 C7 CA9 CACNB3 CAPN6 CASQ2 CASR CATSPERZ CBLL2 CCDC144A CCDC169-SOHLH2 CCDC172 CCDC54 CCR2 CDC20 CDC25C CDH1 CDH16 CDH3 CDH4 CDH7 CDK1 CDO1 CEACAM21 CEACAM6 CEBPE CEL CELA3B CENPA CFAP210 CFHR2 CFTR CHDH CHRD CHRM4 CHURC1-FNTB CIMAP1C CLDN1 CLDN8 CLEC3A CLEC4M CLIC5 CLIC6 CLMB CLXN CNBD1 CNPY1 CNTN1 CNTNAP5 COL22A1 COL4A3 COL4A4 CP CPLX2 CPXM1 CRACD CRHBP CRIPTO CRNN CRYGC CSF3 CSN1S1 CTAG2 CTAGE15 CTAGE6 CTSV CTXN2 CXCL14 CXCL6 CYP2A6 CYP2A7 CYP3A4 CYP3A5 CYP4X1 CYP7B1 DACH1 DACH2 DAPK1 DAPL1 DCHS1 DCHS2 DCLK3 DDX4 DEFA3 DEFB1 DENND2A DEPDC1B DEUP1 DIRAS2 DLGAP5 DMBT1 DNER DOK7 DPF3 DPYSL4 DRD5 DSCAML1 DUOX2 DUOXA2 DYTN EDN3 EFHB EFHD1 EFNA2 EHF ELF3 ELOVL6 EML5 ENPP1 ENPP3 EPS8L3 ERI2 EVPL FADS2 FAM131C FAM13C FAM171A2 FAM180B FAM228A FAM78A FAM81A FAT3 FBXO40 FBXW10B FCGR3B FCRLB FDCSP FGF10 FGF11 FGF3 FHIP1A FHL5 FIBIN FOLR1 FOLR3 FOXA1 FOXC1 FOXI2 FOXN1 FSCN1 FSHR GABBR2 GABRB1 GABRE GAGE10 GALNT13 GARIN4 GASK1A GATM GBP5 GDPD4 GJA5 GJD4 GLRA2 GLT6D1 GLYATL2 GOLGA8F GPM6A GPM6B GPR61 GPR63 GPR88 GPX3 GSTA1 GSTA2 GTSE1 GYPE H1-5 H2AC11 H2AC14 H2BC13 H2BC17 H3C2 H3C7 H3C8 H4C1 H4C9 HAPLN1 HASPIN HBA1 HBA2 HBB HES1 HHLA1 HIF3A HKDC1 HLA-DRB4 HOMER2 HOPX HOXA3 HOXC5 HPGD HSPB9 HTRA1 ID3 IDH1 IFIT2 IFNE IL26 INSYN1 IQGAP3 IRS4 IRX6 ISM1 ITGB4 JDP2 JSRP1 JUP KCNA5 KCNJ6 KCNJ8 KCNK1 KCNK5 KCNMB2 KCTD15 KHDC1 KIF25 KIF2C KIFC1 KIR3DS1 KLHDC7A KLHDC8A KLK11 KLK3 KLRG2 KPRP KRT17 KRT19 KRT5 KRT7 KRTAP4-6 KRTAP5-9 LAMB4 LANCL3 LCN2 LEFTY2 LGALS12 LIMCH1 LMX1A LOC728392 LRAT LRRC17 LRRC2 LRRC43 LRTM2 LY6H LYLDT1 LYPD6B MAGED4 MAOB MCF2 MCF2L MECOM MEGF6 MEX3A MFAP2 MIA MIOX MKX MLIP MLXIPL MMEL1 MMP10 MMP7 MOBP MROH2B MSANTD1 MSLN MSMO1 MT3 MTARC2 MTNR1A MUC16 MUC4 MUC5B MYBL2 MYCBP MYH11 MYH7 MYL7 MYO5B MYOCD NALF1 NCF1 NDNF NDP NDST4 NELL2 NEUROD1 NEUROD6 NGB NKAIN1 NLGN4X NNMT NOS2 NPAP1 NPNT NPPB NPY2R NR2E1 NRG1 NRN1 NTNG1 NXPE1 OBP2B OPALIN OR11A1 OR13G1 OR13J1 OR1L4 OR2A4 OR2F1 OR2H1 OR52B2 OR52D1 OR6K6 OR6T1 OR7C1 OTOR OVOL1 PAK5 PALM2AKAP2 PCDH20 PCDHA2 PCDHB1 PCSK9 PDGFB PGA3 PGA5 PGF PGM5 PHOX2B PI15 PIGR PIWIL1 PKHD1L1 PKMYT1 PLA2G5 PLAT PLCXD3 PLEKHG5 PLEKHH2 PLEKHS1 PMP2 PNLDC1 PNPLA3 POU3F1 PPFIA4 PPP1R1A PRB1 PRDM6 PRICKLE1 PRKCZ PRLHR PROM1 PRR15 PRR23B PRRT1 PRRT4 PRSS35 PSORS1C1 PTGER3 PTPRZ1 QPRT RAI2 RASSF6 RBM20 REP15 RFTN2 RHEX RHOXF1 RIMS1 RIMS4 RNASE7 RND1 ROBO3 RPRM RSAD2 RSPH1 RXFP1 S100B SALL3 SAMD11 SBK1 SCARA3 SCGB1D2 SCGB2A1 SCGB2A2 SCN3B SCNN1A SCNN1B SCNN1G SELE SELENOP SEMA5A SERPINA11 SERPINA6 SERPINB10 SERPINB5 SFRP4 SHANK1 SHC3 SHCBP1L SIGLEC11 SIX1 SLC10A2 SLC12A3 SLC17A7 SLC22A10 SLC22A25 SLC22A7 SLC22A9 SLC24A2 SLC27A6 SLC34A2 SLC35F4 SLC38A4 SLC44A5 SLC5A8 SLC6A11 SLC6A13 SLC7A3 SLCO1B3 SLCO1C1 SLFN5 SLN SLPI SMAD9 SOST SOX17 SOX21 SOX4 SP6 SPATA17 SPATA22 SPATA25 SPATA31E1 SPC24 SPOCK3 SPRR2B SPRR2F SPTSSB ST6GALNAC1 ST8SIA2 STATH STC2 STMN1 STPG3 SYCE2 SYNDIG1 SYT10 SYTL5 TAC4 TAFA2 TAFA3 TAFA4 TAS2R41 TBATA TBC1D3 TCIM TCN1 TERB1 TF TFCP2L1 TFF3 TGFB2 TGM7 THSD4 TKTL2 TLL2 TMC2 TMC5 TMEM114 TMEM125 TMEM35A TMPRSS11A TMPRSS2 TMPRSS4 TMSB15A TNFRSF11B TNNC1 TNNI3 TNS4 TNXB TRIM16 TRIM40 TRIM77 TROAP TRPM3 TSPAN7 TTK TTLL9 UBE2C UBE2U UCP2 UFSP1 UGT2B7 UPK1A UPP2 VASH2 VAT1L VIT VTCN1 VWC2 WDR64 WDR86 WFDC2 WNT5A ZAR1 ZBBX ZBTB8B ZC2HC1B ZCCHC12 ZNF821 ZNF878 ZP4
Column: Data_Sheet_4.xlsx-mRNA-Gene_symbol
Caption: network, which consisted of 79 lncRNAs, 6 miRNAs and 11 mRNAs, forming 8 pathways (**Supplementary Table 3**)  Integrated analysis of identified signature genes in the miRNA-mRNA-lncRNA network  Click here for additional data file

Genes (799): ABCA13 ABCA2 ABCB7 ABLIM1 ACOT13 ACOX3 ACSL1 ACSS3 ADAM12 ADAM19 ADAMTS12 ADAMTSL1 ADAMTSL3 ADARB1 ADARB2 ADCY2 ADD3 ADGRA2 ADGRE3 AFAP1L1 AFAP1L2 AFF3 AFG2A AGFG1 AJAP1 AK8 AKAP13 AKAP6 ALG13 ALOX5 ALS2 ANK2 ANKRD10 ANKRD11 ANKRD29 ANO10 ANP32B AOPEP APOBEC3C ARAP1 ARHGAP24 ARHGAP26 ARHGAP44 ARHGAP6 ARHGEF28 ARHGEF33 ARHGEF7 ARID2 ARL3 ARL8B ARRDC4 ASCC3 ASIC2 ASXL3 ATAD2B ATE1 ATF3 ATF7 ATG4A ATG7 ATP10D ATP6V0A1 ATP6V0A2 ATP6V0D2 ATP8A2 ATP8B2 ATP8B4 ATXN1 ATXN10 AUH AUTS2 B3GLCT B4GALNT3 BACH2 BBS2 BCAS3 BCL11A BDP1 BEST3 BHMT BICRAL BLTP1 BPIFB3 BRD7 BRINP3 BTBD1 BTBD3 BTBD7 CACNA1C CACNA1D CACNA1H CADM1 CADPS CAMK1D CAMSAP2 CAMTA1 CAP2 CARHSP1 CARM1 CARMIL3 CC2D1A CCBE1 CCDC146 CCDC33 CCDC38 CCDC50 CCDC7 CCDC73 CCDC85C CCL3 CCNJL CD247 CD82 CDCA7L CDH23 CDKL1 CDR2 CEACAM3 CECR2 CELSR2 CEP112 CEP126 CEP63 CEP83 CEP89 CFAP77 CHCHD6 CHD9 CHID1 CHKA CHN1 CHRNA7 CHST11 CHST4 CHST8 CHSY1 CLBA1 CLCNKB CLMB CMIP CNTN1 CNTN4 CNTN5 CNTN6 CNTNAP4 COL18A1 COL19A1 COL23A1 COL25A1 CORO2B CPNE5 CPPED1 CRACR2A CREM CRISPLD2 CRLS1 CSAD CSMD1 CSMD2 CSNK1G1 CTBP1 CTBP2 CTC1 CTCFL CTIF CTNND2 CYFIP1 CYP2J2 DAB1 DAPK2 DCDC2 DCTN2 DCTN4 DCUN1D4 DDAH1 DDHD2 DDX10 DENND11 DENND1A DENND5A DENND6B DEPDC5 DIS3L2 DISP1 DLGAP1 DLGAP4 DNAAF10 DNAH11 DNAJA3 DNAJC1 DNAJC5B DNAL4 DNM1 DOCK1 DOCK8 DOP1A DPP10 DPP6 DRICH1 DSCAM DSE DTNA DYNC1I1 DYNC2H1 DYNC2I1 DYRK1A DYRK1B EAF2 EDNRB EEF1D EFCAB6 EFNA5 EHD4 ELANE ELAVL2 ELK3 EMB EMILIN1 EML1 ENAH ENOSF1 EPB41 EPB41L4B EPHA5 EPHX4 ERBB4 ERBIN ERGIC1 ERICH1 ERV3-1 ESR2 ESYT3 ETFA ETHE1 EYA2 EYA4 FAM107B FAM131C FAM135B FAM178B FARS2 FBN1 FBXL17 FBXO28 FBXO34 FDFT1 FER FER1L6 FGD4 FHAD1 FIGN FIP1L1 FLRT3 FLT4 FNBP1L FOXN1 FOXN4 FSTL5 FXYD3 FYB1 GABBR2 GABRB2 GALNT17 GALNT18 GALR1 GAN GAREM1 GASK1A GLG1 GLRB GNAL GNB1L GOLPH3 GPC6 GPR107 GRAP2 GRIK1 GRM8 GRXCR1 GUCY1A1 H1-7 HABP2 HACD2 HADH HAPLN1 HAPSTR1 HEATR5A HECW2 HERC1 HERC3 HERC4 HHIP HIC2 HIRA HLA-DRB5 HLCS HNRNPUL1 HPCA HPR HS3ST4 HS6ST3 HSD17B11 HYAL1 HYCC2 ICA1 IFT27 IGSF21 IGSF9B IL1RAPL1 ILRUN INPP4A INTS6 INTS6L IQGAP3 IREB2 ITCH ITFG1 ITGB1 ITGB4 ITSN2 KAZN KCNG3 KCNIP1 KCNMA1 KCNN3 KCNQ1 KHDRBS1 KHDRBS3 KIAA0319 KIAA0513 KIF16B KIF18B KIF1B KIF21B KLHDC4 KMT2C KRABD3 KREMEN2 L3MBTL4 LAG3 LAMA2 LAMA4 LAMC1 LAMP3 LARGE1 LATS2 LCA5 LCP1 LGI4 LGR4 LHFPL1 LHFPL6 LIPC LMO1 LOXL1 LPAR1 LPP LRBA LRMDA LRP1B LRP8 LRRFIP1 LSAMP LSG1 MACROD2 MAD1L1 MAGI1 MAML3 MAOB MAP2K5 MAPK4 MARK3 MAST4 MAU2 MBP MCC MCCC1 MCF2L2 MCM9 MCPH1 MECOM MEGF11 MEIS2 MERTK MGAT4A MICALL2 MICU2 MICU3 MLLT10 MLPH MMP16 MPP7 MRPS35 MSGN1 MSI2 MTCL1 MTHFD1L MTMR7 MUC2 MUC4 MVB12B MYLK MYO16 MYO18A MYO18B MYO1E MYO5A MYO5C MYO7A MYT1L NAB2 NACC2 NALCN NALF1 NARS2 NBAS NBEAL1 NBPF1 NCAPD3 NCDN NCOA4 NCS1 NDUFA10 NDUFB1 NDUFB5 NEBL NEK9 NELL2 NF2 NFAT5 NFATC1 NFATC4 NFIB NIBAN2 NIPA1 NIPAL3 NISCH NKAIN3 NKD2 NLGN4X NOL11 NOL6 NOS1AP NOS3 NR2C2 NR3C1 NR3C2 NSMCE4A NT5C2 NT5DC1 NT5DC3 NTM NTRK1 NUMBL NUP210 OBSL1 ODAD2 OLFM3 OPCML OSBP2 OSGIN2 OTUD7A P3H2 PAG1 PALLD PALM2AKAP2 PATJ PCCA PCDH7 PCDHGA2 PCNX2 PCNX3 PCNX4 PCSK5 PDE11A PDE8A PDGFD PDPN PDSS2 PDYN PEBP4 PELI2 PEX11G PFKFB1 PHC3 PHEX PHYKPL PIBF1 PID1 PIGN PIK3CB PIP5K1B PKD2 PKP2 PLA2R1 PLAC1 PLCL1 PLEKHG1 PLEKHO1 PLPP3 PLXDC2 PLXNA4 PNKD PNRC1 POGLUT2 POLR1A POMK POR POU6F2 PPARA PPARGC1A PPFIA3 PPFIBP2 PPM1E PPM1L PPP6R3 PREP PRIM2 PRKCH PRKCQ PRKN PRPF40A PRR12 PRTG PSD3 PSENEN PSMD11 PTCH1 PTER PTGFRN PTGS2 PTK2 PTK7 PTOV1 PTPN18 PTPN21 PTPRD PTPRE PTPRG PTPRJ PTPRK PTPRM PTPRN2 PTPRO PTPRT PUM1 QTMAN RAB10 RAB20 RAB3C RAB3IL1 RABGAP1L RAD18 RAD54B RAI2 RANBP3 RASAL2 RASEF RASGEF1C RASGRF1 RBBP8 RBFOX1 RBFOX2 RBFOX3 RBM4 RC3H1 RCOR1 RERG REV3L RFC3 RFX6 RGS12 RGS20 RGS7 RGSL1 RHOBTB1 RHOBTB3 RIMBP2 RIMS2 RNF130 RNF150 RNF152 ROBO1 RPA1 RPH3A RPN2 RPS6KA2 RPTOR RRAGD RRP9 RUNX1T1 RYR3 S100A4 SAMM50 SARDH SARS2 SCAPER SCARB1 SCML4 SCN3A SCN9A SCRIB SDK1 SEC23B SEC24B SEC61A1 SEMA6A SEPTIN9 SERGEF SERPINB7 SETD7 SFMBT2 SFXN1 SGCD SGCZ SGK2 SH2D3A SH3BP4 SH3KBP1 SH3PXD2A SHANK2 SHC4 SHROOM2 SHROOM3 SIAE SIAH3 SIGLEC5 SLC11A2 SLC1A1 SLC22A23 SLC24A4 SLC25A24 SLC25A25 SLC25A26 SLC25A53 SLC29A3 SLC30A3 SLC33A1 SLC35A5 SLC38A1 SLC41A3 SLC44A1 SLC4A2 SLC4A4 SLC60A1 SLC71A1 SLC7A5 SLC8A3 SLC9A9 SLCO3A1 SLX9 SMAD2 SMARCA5 SMARCC1 SMURF2 SNTG2 SNX9 SOAT1 SORBS2 SORCS2 SOX10 SPATS1 SPATS2L SPCS2 SPEF2 SRC SRPK2 SSH2 ST6GAL1 STAB2 STAC STAT4 STIM1 STON2 STPG4 STXBP4 SUSD6 SV2C SWAP70 SYN2 SYNE2 TACC3 TBC1D1 TBC1D15 TBC1D22A TBC1D32 TCF12 TCF4 TCHH TEAD3 TENM4 TET1 TFDP2 TGFBR2 THEMIS TLK1 TLL1 TMA7 TMC3 TMCC1 TMEM117 TMEM135 TMEM151B TMEM266 TMEM268 TMEM63B TMEM81 TMEM94 TMPRSS11D TNRC6C TOGARAM1 TOM1L2 TOP1MT TOP6BL TOX TP73 TRHDE TRIM2 TRIM25 TRIM33 TRIO TRMO TRMT6 TRPV3 TRUB1 TSNARE1 TSPAN9 TSPEAR TTC29 TUBGCP3 TUFT1 TULP4 TWSG1 TYW1 UBE2D2 UBE2G1 UBE3B UCHL5 UCK2 UEVLD UNC13A UNC13B UNC13D UNC79 USH2A USP17L2 USP43 UTF1 UTRN UXS1 VCL VENTX VGLL4 VIPR2 VPS53 VWA8 WAC WARS2 WASF2 WDPCP WDR17 WDR26 WDR27 WDR72 WHRN WNK1 WNT7A WRN WWOX XKR4 XKR6 XPNPEP3 XRCC3 XXYLT1 XYLT1 YTHDF2 ZC3H12A ZCCHC14 ZDHHC1 ZDHHC14 ZFAND3 ZFAND6 ZFHX3 ZFP14 ZFYVE28 ZMIZ1 ZMYM4 ZNF138 ZNF385B ZNF438 ZNF507 ZNF516 ZNF638 ZNF775 ZNF787 ZNF804A ZNHIT1 ZNHIT3 ZYG11B
Column: Data_Sheet_4.xlsx-DMR_associated_genes-GeneSymbol

Genes (11): AKR1B1 CYB5B CYP11A1 DGKA EIPR1 ELOVL6 GOT2 HSD17B7 IDH1 NSDHL SOD2
Column: Data_Sheet_3.xlsx-Integrated_analysis-mRNA
Caption: were evaluated and compared in terms of potential functional pathways in the KEGG database (**Supplementary Table 2**)  KEGG pathways of miRNA-mRNA-lncRNA-CpG-associated genes  Click here for additional data file

Paper: PMC8168535
